Paper: PMC7725833
Gene lists read by software from the paper's tables and supplementary files (Rummagene). Names were converted to human gene symbols, whatever the organism studied; row order is not kept.

Column: 41598_2020_75869_MOESM1_ESM.doc-0-Genes
Caption: study, we analyzed 46 chromosomal regions containing 2–3 exons of 16 tumor-associated genes (Table **S1**)  Supplementary Information
Genes (16): PIK3CA KRAS EGFR PTP4A3 CCNE1 CDK6 CCND1 KLF5 MYC FGFR2 GATA4 TOP2A ERBB2 FGFR1 MET GATA6

Column: 41598_2020_75869_MOESM1_ESM.doc-1-Genes
Caption: study, we analyzed 46 chromosomal regions containing 2–3 exons of 16 tumor-associated genes (Table **S1**)  Supplementary Information
Genes (15): PKHD1 KCNJ6 GBE1 MYBPC3 EDAR DYSF HEXA COL3A1 LAMA2 VPS35 ZNF25 RNMT PCSK5 KCNIP4 COL2A1
